Paper: PMC3342587
Source: Rummagene, which extracts columns of genes from supplementary tables. Genes are given as human symbols even where the study used another organism, and not in the table's order.

Column: fmicb-03-00165.nxml--Gene_Symbol
Caption: interaction does indeed take place in the context of infection or is functionally relevant. (**2**)  KSHV miRNA targetsBACH1BCLAF1CASP3CDKN1A/p21IKBKE/IKKεMAFMICBNFIBNFKBIA/IκBαRBL2SMAD5TNFRSF12A/TWEAKRKSHV RTA (ORF50)
Genes (8): BACH1, BCLAF1, CASP3, MAF, MICB, NFIB, RBL2, SMAD5
